Paper: PMC11735026
Source: Rummagene, which extracts columns of genes from supplementary tables. Genes are given as human symbols even where the study used another organism, and not in the table's order.

Column: elife-95411-supp1.xlsx-b-Variant-to-gene_mapping_results
Genes (13): SEC16B, TFAP2B, FAIM2, TNNI3K, METTL15, ADCY9, TMEM18, MC4R, CALCR, ADCY3, CMKLR2, FTO, BDNF

Column: elife-95411-supp1.xlsx-d-Unnamed_15
Genes (8): ADCY3, TMBIM6, TRAP1, ACP1, MMP2, TFAP4, CREBBP, BDNF

Column: elife-95411-supp1.xlsx-e-Colocalization_analysis_summary_from_ColocQuiaL_Highlighted_rows_are_concordance_with_variant-to-gene_mapping
Genes (10): ADCY9, FAIM2, TMEM18, METTL15, TFAP2B, SEC16B, CMKLR2, TNNI3K, ADCY3, BDNF

Column: elife-95411-supp1.xlsx-e-Unnamed_2
Genes (31): FLYWCH2, ANGPTL1, ADAM23, SLC44A5, BDNF, ZDBF2, ADCY3, PKMYT1, LRRC53, SLC11A2, ALKAL2, TYW3, EFR3B, TUBA1C, FAM186B, DRC2, FAM20B, PRSS22, METTL15, ARF3, MEFV, ASIC1, AQP6, NCOA1, ZNF205, ADCY9, CENPO, TFAP2B, PTRHD1, TMT1A, FKBP11

Column: elife-95411-supp1.xlsx-g-Unnamed_8
Genes (17): GNPDA2, ADCY3, HOXB5, TFAP2B, ADCY9, TMEM18, CALCR, CMKLR2, BDNF, FAIM2, MC4R, TNNI3K, CBLN4, SEC16B, FTO, METTL15, RANBP17
